Gene lists read by software from the paper's tables and supplementary files (Rummagene). Names were converted to human gene symbols, whatever the organism studied; row order is not kept.

Genes (196): ACIN1, AKAP17A, ARHGEF1, BCLAF1, BUB3, C1orf35, CDC5L, CENPB, CHLSN, CHTOP, CLASP2, CPSF1, CPSF6, CPSF7, DDX18, DDX21, DDX39B, DDX5, DDX50, DHX15, DHX36, DHX57, DHX9, DKC1, EBNA1BP2, EFTUD2, EIF4A3, EIF6, ERH, EXOSC1, EXOSC10, EXOSC2, EXOSC6, EXOSC7, EXOSC8, EXOSC9, FGB, FUS, GAR1, GNL3, GPR161, GTF3C1, GTF3C4, H1-10, HDAC1, HNRNPA2B1, HNRNPCL3, HNRNPD, HNRNPH1, HNRNPM, HNRNPR, HNRNPU, HNRNPUL1, HSP90AB1, HSPA1A, HSPA8, IGF2BP1, INPPL1, KIF11, KRI1, LSM14B, LUC7L, LUC7L2, MAP3K13, MKI67, MPG, MPHOSPH6, MTREX, NAT10, NCBP1, NCBP3, NKRF, NONO, NOP2, NOP56, NOP58, NPM1, NUCLEOLIN, NUDT21, PABPC4, PABPN1, PAPOLG, PARP1, PCBP1, PCBP2, PCF11, PCID2, PHGDH, PNN, POLDIP3, POLR1G, PRMT5, PRPF31, PRPF40A, PRPF8, PRRC2A, PRSS3, PTPN13, PWP2, RBM10, RBM17, RBM25, RBM26, RBM27, RBM28, RBM39, RBM8A, RBMX, RFC1, RFC2, RFC4, RIF1, RNPS1, RPL10, RPL11, RPL13, RPL14, RPL15, RPL17, RPL18, RPL19, RPL21, RPL23, RPL26L1, RPL27, RPL27A, RPL28, RPL3, RPL31, RPL34, RPL4, RPL5, RPL6, RPL7, RPL7A, RPL8, RPL9, RPLP1, RPLP2, RPS14, RPS2, RPS23, RPS3A, RPS4X, RPS6, RPS8, RPS9, RRP1B, RSL1D1, RSL24D1, RUVBL2, SART1, SCAF4, SF3A1, SF3B1, SF3B2, SF3B3, SFPQ, SMARCA2, SNRNP200, SNRPD1, SNRPD2, SNRPF, SRBD1, SRRM2, SRRT, SRSF2, SRSF5, SRSF6, SRSF7, SRSF9, TBL3, TGM4, THOC1, THOC2, THOC5, THOC6, THRAP3, TOP2A, TOP2B, TRA2A, TUBB1, TUBB3, TUBB4A, U2AF2, WDR36, XRN2, YBX1, ZBTB24, ZC3H11A, ZC3H14, ZC3H18, ZC3H3, ZFC3H1, ZNF207, ZNF638
Column: 41467_2023_42620_MOESM3_ESM.xlsx-summary-Unnamed_3
Caption: to gain insight into PAXT function, we first created a HEK-293T cell line expressing ZFC3H**1**  Supplementary Data 1

Genes (58): ACTA2, ACTB, ACTN1, ACTN4, ALOX12B, ALOXE3, ANXA1, ANXA2, AZGP1, BLMH, CAPN1, CAT, CDSN, CFL1, CHD3, DMBT1, ENO1, GAPDH, GAS2L3, GBA1, GGCT, GTF2I, H2AC1, HAL, HPF1, HSP90B1, HSPB1, JCHAIN, LCP1, LDHA, LDHB, LTF, MPO, MRPS31, MX1, PFN1, PKM, POF1B, PPIA, PRDX1, PRDX2, PRDX6, PSMA7, RAP1A, RPS18, RPS3, S100A14, SEPTIN7, SETSIP, STK40, TNNI3K, TPM1, TUBA1A, TUBA1B, TUBA4A, TUBB2A, TXN, VIM
Column: 41467_2023_42620_MOESM3_ESM.xlsx-data-Gene_Symbol
Caption: to gain insight into PAXT function, we first created a HEK-293T cell line expressing ZFC3H**1**  Supplementary Data 1

Genes (223): ACIN1, ACTA2, ACTB, ACTN1, AKAP17A, ANXA2, ARHGEF1, BCLAF1, BLMH, BUB3, C1orf35, CAT, CDC5L, CDSN, CENPB, CHLSN, CHTOP, CLASP2, CPSF1, CPSF6, CPSF7, DDX18, DDX21, DDX39B, DDX5, DDX50, DHX15, DHX36, DHX57, DHX9, DKC1, DMBT1, EBNA1BP2, EFTUD2, EIF4A3, EIF6, ENO1, ERH, EXOSC1, EXOSC10, EXOSC2, EXOSC6, EXOSC7, EXOSC8, EXOSC9, FGB, FUS, GAPDH, GAR1, GGCT, GNL3, GPR161, GTF2I, GTF3C1, GTF3C4, H1-10, H2AC1, HDAC1, HNRNPA2B1, HNRNPCL3, HNRNPD, HNRNPH1, HNRNPM, HNRNPR, HNRNPU, HNRNPUL1, HPF1, HSP90AB1, HSPA1A, HSPA8, IGF2BP1, INPPL1, KIF11, KRI1, LDHA, LSM14B, LUC7L, LUC7L2, MAP3K13, MKI67, MPG, MPHOSPH6, MRPS31, MTREX, NAT10, NCBP1, NCBP3, NKRF, NONO, NOP2, NOP56, NOP58, NPM1, NUCLEOLIN, NUDT21, PABPC4, PABPN1, PAPOLG, PARP1, PCBP1, PCBP2, PCF11, PCID2, PHGDH, PKM, PNN, POF1B, POLDIP3, POLR1G, PRDX1, PRDX2, PRDX6, PRMT5, PRPF31, PRPF40A, PRPF8, PRRC2A, PRSS3, PTPN13, PWP2, RBM10, RBM17, RBM25, RBM26, RBM27, RBM28, RBM39, RBM8A, RBMX, RFC1, RFC2, RFC4, RIF1, RNPS1, RPL10, RPL11, RPL13, RPL14, RPL15, RPL17, RPL18, RPL19, RPL21, RPL23, RPL26L1, RPL27, RPL27A, RPL28, RPL3, RPL31, RPL34, RPL4, RPL5, RPL6, RPL7, RPL7A, RPL8, RPL9, RPLP1, RPLP2, RPS14, RPS18, RPS2, RPS23, RPS3, RPS3A, RPS4X, RPS6, RPS8, RPS9, RRP1B, RSL1D1, RSL24D1, RUVBL2, SART1, SCAF4, SETSIP, SF3A1, SF3B1, SF3B2, SF3B3, SFPQ, SMARCA2, SNRNP200, SNRPD1, SNRPD2, SNRPF, SRBD1, SRRM2, SRRT, SRSF2, SRSF5, SRSF6, SRSF7, SRSF9, TBL3, TGM4, THOC1, THOC2, THOC5, THOC6, THRAP3, TOP2A, TOP2B, TRA2A, TUBA1A, TUBB1, TUBB2A, TUBB3, TUBB4A, TXN, U2AF2, WDR36, XRN2, YBX1, ZBTB24, ZC3H11A, ZC3H14, ZC3H18, ZC3H3, ZFC3H1, ZNF207, ZNF638
Column: 41467_2023_42620_MOESM3_ESM.xlsx-data-Gene_Symbol_1
Caption: to gain insight into PAXT function, we first created a HEK-293T cell line expressing ZFC3H**1**  Supplementary Data 1

Genes (254): ACIN1, ACTA2, ACTB, ACTN1, ACTN4, AKAP17A, ALOX12B, ALOXE3, ANXA1, ANXA2, ARHGEF1, AZGP1, BCLAF1, BLMH, BUB3, C1orf35, CAPN1, CAT, CDC5L, CDSN, CENPB, CFL1, CHD3, CHLSN, CHTOP, CLASP2, CPSF1, CPSF6, CPSF7, DDX18, DDX21, DDX39B, DDX5, DDX50, DHX15, DHX36, DHX57, DHX9, DKC1, DMBT1, EBNA1BP2, EFTUD2, EIF4A3, EIF6, ENO1, ERH, EXOSC1, EXOSC10, EXOSC2, EXOSC6, EXOSC7, EXOSC8, EXOSC9, FGB, FUS, GAPDH, GAR1, GAS2L3, GBA1, GGCT, GNL3, GPR161, GTF2I, GTF3C1, GTF3C4, H1-10, H2AC1, HAL, HDAC1, HNRNPA2B1, HNRNPCL3, HNRNPD, HNRNPH1, HNRNPM, HNRNPR, HNRNPU, HNRNPUL1, HPF1, HSP90AB1, HSP90B1, HSPA1A, HSPA8, HSPB1, IGF2BP1, INPPL1, JCHAIN, KIF11, KRI1, LCP1, LDHA, LDHB, LSM14B, LTF, LUC7L, LUC7L2, MAP3K13, MKI67, MPG, MPHOSPH6, MPO, MRPS31, MTREX, MX1, NAT10, NCBP1, NCBP3, NKRF, NONO, NOP2, NOP56, NOP58, NPM1, NUCLEOLIN, NUDT21, PABPC4, PABPN1, PAPOLG, PARP1, PCBP1, PCBP2, PCF11, PCID2, PFN1, PHGDH, PKM, PNN, POF1B, POLDIP3, POLR1G, PPIA, PRDX1, PRDX2, PRDX6, PRMT5, PRPF31, PRPF40A, PRPF8, PRRC2A, PRSS3, PSMA7, PTPN13, PWP2, RAP1A, RBM10, RBM17, RBM25, RBM26, RBM27, RBM28, RBM39, RBM8A, RBMX, RFC1, RFC2, RFC4, RIF1, RNPS1, RPL10, RPL11, RPL13, RPL14, RPL15, RPL17, RPL18, RPL19, RPL21, RPL23, RPL26L1, RPL27, RPL27A, RPL28, RPL3, RPL31, RPL34, RPL4, RPL5, RPL6, RPL7, RPL7A, RPL8, RPL9, RPLP1, RPLP2, RPS14, RPS18, RPS2, RPS23, RPS3, RPS3A, RPS4X, RPS6, RPS8, RPS9, RRP1B, RSL1D1, RSL24D1, RUVBL2, S100A14, SART1, SCAF4, SEPTIN7, SETSIP, SF3A1, SF3B1, SF3B2, SF3B3, SFPQ, SMARCA2, SNRNP200, SNRPD1, SNRPD2, SNRPF, SRBD1, SRRM2, SRRT, SRSF2, SRSF5, SRSF6, SRSF7, SRSF9, STK40, TBL3, TGM4, THOC1, THOC2, THOC5, THOC6, THRAP3, TNNI3K, TOP2A, TOP2B, TPM1, TRA2A, TUBA1A, TUBA1B, TUBA4A, TUBB1, TUBB2A, TUBB3, TUBB4A, TXN, U2AF2, VIM, WDR36, XRN2, YBX1, ZBTB24, ZC3H11A, ZC3H14, ZC3H18, ZC3H3, ZFC3H1, ZNF207, ZNF638
Column: 41467_2023_42620_MOESM3_ESM.xlsx-data-Gene_Symbol_2
Caption: to gain insight into PAXT function, we first created a HEK-293T cell line expressing ZFC3H**1**  Supplementary Data 1

Paper: PMC10598014
